Paper: PMC6783543
Source: Rummagene, which extracts columns of genes from supplementary tables. Genes are given as human symbols even where the study used another organism, and not in the table's order.

Column: 41398_2019_Article_589.nxml--Gene; 41398_2019_589_MOESM1_ESM.docx-1-Gene
Caption: the list of genes identified from our 303 significant DMPs with genes targeted by **2**  Sixteen gene probes identified from differential expression analysis that contained significant DMPs with Δ β ≥ ±2%ATMINATP1B1CD52CHN2FAM24BFBP1FTSJD2JAK2KRT72MAP7NLRP8NRG1SNRPNWDR43
Genes (14): CHN2, ATP1B1, NRG1, WDR43, JAK2, KRT72, FAM24B, NLRP8, ATMIN, CMTR1, MAP7, SNRPN, FBP1, CD52

Column: 41398_2019_589_MOESM1_ESM.docx-0-Gene
Caption: account of our pre-processing and analysis steps for the MethylationEPIC Beadchip are included in **Supplementary Methods**  Supplementary Materials
Genes (244): IL36B, AGL, RNF212, BSPRY, PON3, WDR88, TBX18, DPP6, BAG1, TPO, EXOSC10, ALDH4A1, SCHIP1, SSC5D, ANO4, PTPRN2, KLC3, PIWIL1, CYP19A1, IL17C, ENC1, RNF5, CNTFR, PDE6B, GUSB, MYO18B, SLC25A25, ARHGAP45, GREM2, TP73, GSTM5, KRT12, RAP1GAP, SACK1F, SYNPO2, VGLL4, RABGAP1L, ANO9, PRTN3, DENND10, CACNG3, LINGO1, CLIC3, DENND4A, GALNT9, ATP1B1, DLGAP4, NDUFB10, PRRC2A, RHOBTB1, RGL1, MYO1C, ROBO1, PRR23E, PCCA, TTBK1, FMO2, CPLX2, DNAJC15, KIF1B, PEPD, BRF1, ITPR2, LGR5, RBM33, GSE1, MC3R, SLC45A4, ZNF232, IPCEF1, WDR46, LRRC8D, ASPRV1, GFI1, PTPDC1, CRTAC1, SYT8, KIAA1755, MACC1, IL40, IRF6, CAPRIN1, SMARCC1, MUC22, MARCHF7, PAAF1, ATP13A4, SFRP1, TBC1D1, NRDC, WNT5B, MEIS3, SLC34A2, MCC, PAOX, LNPK, SPAG16, ATOSB, ALK, TRIM67, ITPR1, SPATA18, ATG9B, SPTBN1, SOHLH1, PCSK6, ITPK1, CALCB, OPRD1, EPHB1, ART3, EIF5, PILRA, RELL1, TCEA1, MLPH, DOCK8, B4GALT5, MATCAP2, PPP5C, RASGEF1C, DSE, PKNOX1, PHACTR1, JAK2, CHN2, HIVEP1, NECTIN1, IRX4, JARID2, LRRC8B, SNRPN, PHACTR3, ANKS3, CACNA2D3, IQCK, CD52, ATMIN, KRT72, TSKU, PACSIN1, SLN, PAX7, GTF3C2, MOGAT1, EPHA1, EPB41, MAN1A1, RAB5C, VEZF1, KCNQ3, SHANK1, WDR43, PLB1, TRIO, ESCO2, CRYGS, ACSL3, SLC5A11, ANKRD46, TMEM132D, CACNA1E, C1R, PI4K2B, CIB4, PDPN, PARD3, CEP85, RPTOR, MAP7, HSF5, AMIGO3, SNX9, GDPD5, HDAC4, CD48, OSBPL1A, SORCS2, NRG1, JPH2, CNGB1, CLMB, ARHGAP26, CMTM8, GSK3B, BORCS5, RNF151, ZNF783, OR5AU1, NDNF, TENM4, OR52I2, MBNL1, BGLAP, COL23A1, UNC13A, ENTPD5, NAV1, SDCCAG8, GPD2, RREB1, HES3, BUB1B, AGPAT2, SLC7A5, NLRP8, MYOZ3, CMTR1, PACSIN2, BCL11B, FBP1, MACROH2A1, FIBIN, LPIN3, RERE, KCNN3, TBCD, ATPAF2, MYT1, MFSD2B, MUC16, ADGRG1, RAB3GAP2, CDK5RAP1, CAB39L, FAM24B, PPFIBP2, BRD1, TRAPPC4, NABP2, TCFL5, ARMC3, CHLSN, OR1J4, MCOLN2, TP53BP2, GRK5, MAP1B, STK38L, TRPM1, DNER, CHST15, BICD1, HPSE2
